Paper: PMC12469596
Gene lists read by software from the paper's tables and supplementary files (Rummagene). Names were converted to human gene symbols, whatever the organism studied; row order is not kept.

Column: ijms-26-08794.nxml-Table_2-Target
Genes (5): CD19, CD33, ERBB2, TNFRSF17, TNFRSF8
